Source: Rummagene, which extracts columns of genes from supplementary tables. Genes are given as human symbols even where the study used another organism, and not in the table's order.

Genes (8): IGFBP6, MB, CCL2, SCGB3A2, KLK6, FAS, CCL15, IGFBP1
Column: main.nxml--Biomarker
Caption: considering the small range of variations in these covariates. These 12 biomarkers, listed in **Table 5**  Circulating biomarkers associated with Rimeporide treatmentIGFBP1TRSCGB3A2CCL15KLK6FASCK TTNFαCK MMMCP1MBIGFBP6

Paper: PMC7482441
